Gene lists read by software from the paper's tables and supplementary files (Rummagene). Names were converted to human gene symbols, whatever the organism studied; row order is not kept.

Genes (14): TNFRSF11B IL15 IL11 TPO IL17A IL13 OSM IL18 CCL2 KITLG TNFSF11 IL10 CXCL9 CCL5
Column: CNCR-128-2420-s001.docx-0-Upregulated_1
Caption: a “cytokine storm” that generates an inflammatory BM microenvironment, stimulating fibrosis and angiogenesis (Fig. **1**)  Supplementary Material  Click here for additional data file

Paper: PMC9322520
